Gene lists read by software from the paper's tables and supplementary files (Rummagene). Names were converted to human gene symbols, whatever the organism studied; row order is not kept.

Genes (78): ARL4C, ARMC9, ASS1, ATP10A, ATP2A3, B3GNT5, B4GALT6, BACH1, BAIAP2L1, BCHE, BCL11A, BCL2A1, BMP2, BMP4, BMPR1B, BNC1, C1QTNF1, C3, CACNA1A, CACNA1C, CACNA1H, CADPS2, CARD6, CCDC102B, CCDC148, CDCP1, CEACAM19, CGNL1, CHD7, CHST6, CHSY3, CNKSR2, COL4A5, CPS1, CRISPLD2, CRYAB, CTH, CTHRC1, CXCL1, CXCL2, CXCL5, CXCL6, CXXC5, CYP1B1, DAAM2, DHRS3, DNAH11, DNER, DNM1, DOK5, DOK6, DSP, DUSP6, EBF1, ECM2, EDA, EDA2R, EHD4, EHF, EMB, EMCN, EPB41L3, ESM1, F2RL1, F3, FAM162B, FBN2, FGD4, FGF7, FMN2, FMNL1, FMOD, FOXD1, FOXF1, FST, FUOM, IHO1, POPDC1
Column: v1.xml-Table_1-Gene_Name

Genes (77): COXFA4L2, FZD2, GABRE, GALNT6, GBGT1, GBP5, GCH1, GCNT4, GDF5, GFPT2, GK, GPR4, GPR63, GREB1L, H4C2, HAND2, HAS2, HBEGF, HES1, HIP1, HSBP1L1, HSD11B1, HTR2B, ICAM1, IFI30, IL18R1, IL1A, IL1B, IL32, IL33, IRAG1, IRAK2, ITGA8, ITGBL1, ITPKB, ITPR3, KCNC4, LAMA1, LAMA4, LAMA5, LIPG, LOXL3, LRRC32, MAGI1, MAN1A1, MAP2, MASP1, MBNL3, MDFI, MEF2C, MEST, MICA, MOXD1, MUC1, MUC20, MYCT1, MYLIP, MYLK, MYOCD, NALCN, NCAM1, NEK10, NFASC, NFATC2IP, NFKBIA, NOVA1, NOVA2, NOX4, NR2F2, NRCAM, OSCAR, OSR1, P4HA3, PABPC4L, PCSK5, PDE1A, PLPPR4
Column: v1.xml-Table_1-Gene_Name_1

Genes (76): MNMIP1, PDE4D, PDE5A, PDGFRB, PDZRN3, PHACTR1, PIK3CD, PLPP3, PML, PNPLA3, POPDC3, POU2F2, PRKAA2, PRKAR2B, PRR16, PRTFDC1, PRUNE2, PTGES, PTPN22, PTPRE, PYCARD, QPCT, RAB3D, RAP1GAP2, RASA4, RASA4B, RASIP1, RFTN2, RGCC, RGL3, RGS5, RGS7, RGS7BP, RHBDF2, RNF144B, RNF212, RTKN2, SAMD12, SATB1, SCN3A, SCUBE3, SECTM1, SEMA5A, SEMA6D, SGCD, SHROOM4, SLC1A1, SLC1A3, SLC22A4, SLC23A3, SLC24A3, SLC39A8, SLC4A4, SLC7A2, SNED1, SOD2, SPEG, SPHK1, SQOR, ST3GAL1, ST6GALNAC3, STEAP1, TBX15, TDRP, TFPI2, TGM2, TIE1, TIFA, TINAGL1, TMEM130, TMEM132A, TMEM132B, TMEM154, TMOD2, TNFAIP3, TP53I11
Column: v1.xml-Table_1-Gene_Name_2

Genes (21): C3, CADPS2, CARD11, CSF2, CXCL1, CXCL2, CXCL6, CXCL8, DSC2, EPB41L3, FAM163A, FBN2, GPR4, HIF3A, HPSE, HSD11B1, IGF2BP2, IL1A, IL1B, IL24, IRAK3
Column: v1.xml-Table_2-Upregulated_genes_in_good_vs_poor_patients

Genes (18): KCNK1, LAMP3, MDFI, MICB, MME, NRCAM, PDZK1IP1, POU2F2, PTBP1, RBM10, RPL14, S1PR1, SLC6A15, SLC7A2, STARD10, STRN4, TFPI2, TIE1
Column: v1.xml-Table_2-Upregulated_genes_in_good_vs_poor_patients_1

Genes (17): C3, CADPS2, CXCL1, CXCL2, CXCL6, EPB41L3, FBN2, GPR4, HSD11B1, IL1A, IL1B, MDFI, NRCAM, POU2F2, SLC7A2, TFPI2, TIE1
Column: v1.xml-Table_2-Overlapping_upregulated_genes_good_vs_poor_patients_with_Agarwal_et_al9_top_300_VIPs

Genes (30): C3, CADPS2, CSF2, CXCL1, CXCL2, CXCL6, CXCL8, EPB41L3, FAM163A, FBN2, GPR4, HIF3A, HPSE, HSD11B1, IGF2BP2, IL1A, IL1B, IL24, KCNK1, MME, NRCAM, POU2F2, PTBP1, S1PR1, SLC35D2, SLC6A15, SLC7A2, STARD10, TFPI2, TIE1
Column: v1.xml-Table_3-Selected_top_correlated_genes_with_proliferation

Genes (29): C3, CADPS2, CARD11, CSF2, CXCL1, CXCL2, CXCL6, CXCL8, EPB41L3, FBN2, GPR4, HIF3A, HPSE, IGF2BP2, IL1A, IL1B, IRAK3, KCNK1, LAMP3, MICB, MME, NRCAM, POU2F2, PTBP1, S1PR1, SLC35D2, SLC7A2, STARD10, TIE1
Column: v1.xml-Table_3-Selected_top_correlated_genes_with_migration

Paper: PMC6581595
